Paper: PMC8095669
Source: Rummagene, which extracts columns of genes from supplementary tables. Genes are given as human symbols even where the study used another organism, and not in the table's order.

Column: fnins-15-659853.nxml--Name
Caption: was used as the loading control (n = 3). The primers are listed in **Table 1**  Primers for RT-qPCROLIG1OLIG2MBPSOX10ID2ID4NKX2.2MAGPLPGAPDH
Genes (9): GAPDH ID2 ID4 MAG MBP NKX2-2 OLIG1 OLIG2 SOX10
